Paper: PMC12328246
Gene lists read by software from the paper's tables and supplementary files (Rummagene). Names were converted to human gene symbols, whatever the organism studied; row order is not kept.

Column: CTM2-15-e70431-s001.docx-0-HS90A
Genes (14): C6orf58 LDHA LDHB LMNA MYH10 MYH9 NME1 NPM1 PHB2 PIGR PIP PLEC POTEE PPIA
